Paper: PMC6023727
Source: Rummagene, which extracts columns of genes from supplementary tables. Genes are given as human symbols even where the study used another organism, and not in the table's order.

Column: medi-97-e10781-s001.xls-GSE14359-colorgene-Gene
Caption: Supplemental Digital Content
Genes (859): TACR1, ATP11A, KIAA0319L, EEF2, PPT1, KCMF1, HNRNPUL2, DRC4, HTN3, CAMK2G, IGFBP6, HRH2, TMEM131L, PSD3, CST6, SH2B1, FCGR2C, SMG5, SELENOP, NAT10, PFKFB3, SRY, CD70, IRX4, ZGPAT, TMEM254, RGS13, TIMM23, TMPRSS4, MB, FOXO1, SH3TC1, KCNJ3, RGN, RPL36, ERO1B, SMAD4, STK4, SUV39H1, FOXJ2, DRC11, BRPF1, ASF1A, TRADD, PLEKHM1, PTPRC, NRBF2, RCN2, VWA7, ARL6IP4, HNRNPH1, OPCML, PIK3C2B, PRPS2, ITGB3, IDS, EDA2R, ZNF510, UFL1, LHX5, DCTD, DDX47, TINAGL1, ATP6V1E1, DAD1, GLRX5, ABCA2, MYBPC3, TRIO, AMBN, DDX50, GLT8D1, FTL, ICOS, PIGH, PRX, NPVF, SGCD, MOGAT2, SIRT7, PSMB10, EMC3, ACOT7, AMMECR1, PDP1, FCHSD2, MAP7, PEAK1, PCDHB12, SP2, GPR32, MELTF, LUC7L2, POLR3E, HINFP, JAK2, FBLN1, NPPB, PHKA2, ARHGEF11, NEDD9, RAB5C, NOX4, LDAH, MYO15A, TP53I3, KHK, GK, PNPLA2, PPEF2, MYL2, SORL1, CCL20, HPS5, FABP3, CER1, CTSB, B4GALT2, RMI1, RAD52, XYLT2, TACO1, MAP3K7, HNF4G, PLEKHA6, EXTL3, ANKMY1, HERC2, GPR25, RAB4B, EP400, GPKOW, LMTK2, CRCT1, S100A12, ZKSCAN3, UCKL1, PDLIM2, LOXL2, SAG, PDYN, SLC6A2, RNF4, LUC7L3, ZNF556, H4C13, HADH, CDK2AP1, CLDN3, MACROH2A2, CLDN16, AVPR1A, PHF7, TEX264, RWDD2A, CLEC4M, HOXC5, CD207, ACTMAP, PIGB, DMAC2L, DDIT4, YWHAH, GCM1, SLIT1, SLC2A2, TEDC2, LMTK1, FOLR3, DNAAF1, ZNF24, RBM17, CXCR4, WRNIP1, MRPS2, DUSP2, MON1B, PTPRS, MCM2, NEFL, COX17, KALRN, STEAP3, XDH, SLC16A7, VEGFC, PCDHA10, SLC16A6, CCDC85B, C1orf50, FMR1, NUMA1, MARCKS, CKLF, TMX1, PUS1, TADA3, OR10H1, SMARCD3, CPT1A, ITPKA, VTI1B, NDUFB4, PURG, SEC13, AFG2B, RYBP, ZDHHC7, CRMP1, FHIT, TOR4A, PRRC2B, IFT22, DNAAF11, MBP, MLLT10, CTDP1, PCCB, HAPLN1, GNG10, USP53, TRIM32, CYP11A1, SKIL, NME4, GABRA5, SMG9, HSF2BP, LRRC31, THEMIS2, UBE2O, SMPX, SPINK2, PAX3, INVS, TEX13A, SLC46A3, GLT8D2, CEMP1, POLR2F, BLVRA, RAD51B, APOO, GRIN2D, DUSP5, USP9Y, TGM2, IHH, TMEM43, CD93, UBOX5, PCNX1, BARX1, GPATCH3, CARS2, RPP38, ZC2HC1A, KNTC1, DMTN, MTUS2, MIS18BP1, NUP210, PDE9A, OR10H2, PDSS2, RERGL, MIOS, FUS, EAPP, RAB26, TULP2, MPHOSPH9, CDK5R1, TBC1D5, OVOL1, OSR2, LCK, ARL1, GLRB, PAXBP1, TRAF1, CNTFR, IFT56, DERA, ANKRD1, IQCH, POLG, RPS14, PCDHA5, CRELD1, RAP1B, DNAJC6, UGT8, NAA38, MAGI1, ARAF, PEX7, ZNF747, MMP7, LIF, OR2B6, MED27, KDM7A, PPEF1, UBE2A, CRISPLD2, BCL3, IQCC, LAIR2, VILL, KCNN4, LY6H, TMX4, VPS13D, NFATC3, GRIK3, GLI1, CAMKMT, GSTP1, SLC30A9, IL17RA, PAFAH2, PTCD3, EMC9, EREG, KCNN2, CAT, NANOG, PITPNM3, PDCD5, C1QB, PTPN3, KBTBD2, EPS8, KCNS3, CTSA, CAPN7, FBXL18, WWP1, B3GNT3, ADGRB3, LAGE3, RIT1, OAS2, FAM90A1, GIMAP5, CHMP1A, ACTR3B, FBXW2, PUM3, SF3B2, ACD, RND1, DYNLRB1, CELA2B, CASP4, ATP6V0D1, SNRPN, PLAAT4, RPUSD2, HEATR6, SYNRG, NACC2, RUBCN, ITGA9, VPS33A, ABTB2, MED16, STARD7, ITPR3, MTHFS, YAP1, ALDH1A3, VCAN, SPOP, ALOX15B, EN1, RECK, EDDM3B, RAPGEF4, TPST2, RAD50, NDUFB7, CHST12, ARHGAP24, CHRNA9, CFAP43, NXN, CARF, VAX2, GPRIN2, SMUG1, MYH7, DBP, ACSS3, FGFR2, OXSM, B4GALT5, NECTIN3, HELLS, EFNB3, NUP58, RP2, CD4, DND1, GTF2H1, CDH3, LPAR3, YLPM1, IRF3, MON2, PTER, PITX3, OAT, H2BC11, MPDU1, NUBPL, MYH1, CGREF1, DENND2B, PLAAT3, SEMA4C, USP8, NTM, SEMA3F, AOC2, ATR, NR2E3, FHL5, CCR7, SETD4, SURF1, CDC40, AURKC, RIC8B, ATP2A2, PDHA1, THOC6, UBXN8, GABBR1, PRORP, RNGTT, SIM2, NCOA6, TNFRSF21, LAD1, SCPEP1, CTRC, SYNC, RIF1, THY1, HCFC2, RDH5, TMEM80, CCDC102B, ZNF165, SPTLC1, UPK1B, WNT16, AP1M2, AGPAT5, IFI35, EDC4, CSH1, ANKEF1, RBP4, PCDH12, DDB2, MAP1LC3C, ZXDB, BCKDHB, SLCO1B3, TFPI2, RADX, PLS3, IL11, GRIA2, GRIP2, FXYD2, PLXND1, CMC4, HDAC2, S100A9, WNT10B, RFX1, ATP6V1B1, CTNNBL1, PNOC, KCNV2, CNNM2, SMAD6, EIF2B2, PLCB2, HLX, GZMA, SPTBN5, LCN2, SAR1A, EGR4, GATA2, KIDINS220, TNFRSF1B, TRIM44, BAGE, RHBG, PIERCE1, DENND4C, NDRG3, RSPH14, SNRK, HLA-DRB1, GMPS, DNAAF8, ASB9, CCPG1, ZBBX, SLC17A7, HNRNPH2, UBAP1, NDUFS4, TRPC1, HHLA1, RAD9A, INHBB, ACOT8, SLC22A11, MMS19, MED31, PRDX4, CABP1, TFEB, FGB, SERF2, ZNF674, SCARB2, ECH1, SORCS3, GJA9, ATF3, SETX, APEH, ADAMTS7, ANKRD46, NIT1, AUTS2, MAGEA1, PLA2G4A, ITM2C, IL17RC, ZNF148, LILRB1, YAF2, HDAC7, PTPN13, APOBEC2, AHSP, KIAA0586, ATP11B, PAXIP1, NELL2, ARIH1, ODR4, CNTLN, YIPF1, SULT4A1, NNMT, HOXB5, AKTIP, CDKN3, SIK2, WNT6, ZNF140, TMEM127, ARHGEF16, ASCC3, PARP4, COL4A6, PGCKA1, SLC16A1, ATG10, PDXK, GPM6B, AKT2, NGB, RCN1, TRMT11, ATXN7, RELB, NTN3, FBXL4, HOXC10, RGR, EML1, DNM2, HPF1, RPL22, PPM1F, GRAMD1C, PITRM1, MKI67, GAN, ZSCAN26, URI1, CEP85, CRYBA4, CRK, CHST10, SQOR, OSBPL8, RUBCNL, MPO, GFI1B, F2RL1, FKBP11, SLAMF8, TIMM9, LAMB4, TMEM51, LY6G5C, NAA35, NUP62, JMJD6, UQCRC2, LRRTM2, PRDM5, TRAF2, CXCL1, STX17, WDR45, SLC33A1, DNAJC4, METTL16, GLP1R, CIAPIN1, PTGDR, EXO5, AAR2, TGDS, HEMK2, CYP2E1, SPACA1, VPS52, APOA1, DDX54, MLST8, MAP3K11, USH2A, FNTB, ABCA4, LRRTM4, FBXO21, PYGL, SAC3D1, C2, ARMH3, C5AR1, RABL3, TESPA1, PNMA2, POLI, PTPRZ1, SYMPK, KCNAB1, TOR1AIP1, POU4F2, CIB2, UVRAG, SEC11A, TMPRSS2, SLC16A10, PLOD2, SOS2, CORO7, POU4F3, CEP63, GSTM3, ATP8B3, PRR5, B4GALT6, RIPK4, HBQ1, TSPAN6, MORC1, ABI2, B3GNT2, MAG, GRIA3, MSX1, PC, NXT2, TYK2, POLG2, ERMAP, ADAMTS8, MYH4, PITPNA, REPIN1, SERPINB2, NR2F1, TIMM13, MLH3, PRDM11, TFAP2A, CELSR2, DSC1, TRIM10, PGM3, OMD, TBC1D15, TMA16, NSUN6, CADM3, AZI2, TEC, NOL8, ZNF682, HDLBP, IL13RA2, RABEP2, ABCF2, CD248, ATXN7L1, AKR1C4, USP34, GMIP, PHOX2A, RNF2, PLK3, PIR, STS, ZNF175, ACP3, PDIA4, SRD5A3, PRDX2, N4BP2L2, STK39, TDRD7, CYBC1, TBC1D13, HGFAC, RNF114, TFDP2, DDX4, ZC3H13, APOL5, OBI1, FLI1, TNFSF4, CTCF, TPR, EBLN2, DNAJB12, STARD13, SMARCE1, PDS5B, IRGC, LIMD1, RBP1, ELOVL4, IZUMO4, ITGAL, DOCK2, FEM1B, POU1F1, RSU1, CNOT1, ADGRF5, OXT, RINT1, GZMH, PKIA, ATP1B3, AP5Z1, GDF2, GHRH, CDK13, SMPDL3B, NRXN2, CCN6, FSTL4, COL1A1, KLHL4, TRPV4, SPATS2, AACS, IGFBP5, NDUFA10, RB1, PCGF2, PTOV1, TM7SF3, COTL1, ATP2C1, PAGE1, PRUNE2, CDC42EP4, PEX12, AVEN, COG5, CSTF2T, ARAP1, CRACDL, HSPB7, CBX1, U2AF2, COPB2, TUBGCP4, BCL2L13, REPS2, ASGR1, ZNF771, MAFF, CCDC88A, TNFRSF1A, NARF, HOXC6, SFXN3, PHACTR2, ABHD14A, MMP11, EPHX2, ARID3A, STIMATE, PPIC, NRXN3, POLR1D, APOBEC3G, MGAT2, DSG2, BMP6, ITPKB, GNLY, OGDHL, SERPINE1, SLC38A12, BID, MBTPS2, HACL2, TSPO2, APH1B, ZNF106, TOLLIP, SOX13, MVD, GPR161, CES2, INTS15, AZU1, AKT3, EP300, DLD, EIF5A2, LATS1, PTPRCAP, THAP10, POU6F1, ZNF32, OR2H2
